Gene lists read by software from the paper's tables and supplementary files (Rummagene). Names were converted to human gene symbols, whatever the organism studied; row order is not kept.

Genes (7): F2R, FGF1, GAPDH, GLI1, HIF1A, KIT, PDGFRB
Column: main.nxml-Table_1-Genes

Genes (15): ABCB1, ADORA2B, ADRB3, CA14, CDC25B, EGFR, F2R, HIF1A, PDCD4, PDGFRB, RET, SERPINE1, SLC28A2, SLC5A2, SLC6A2
Column: main.nxml-Table_3-Target_name

Genes (15): ADAMTS4, AKR1B1, CTSK, CYP19A1, CYP2D6, EDNRA, FGF1, GLI1, HPSE, HSD11B1, KIT, LGALS1, MCHR1, MME, MMP2
Column: main.nxml-Table_3-Target_name_1

Genes (15): ADRA2A, ADRA2C, AURKB, CDK1, DRD2, F2, FOLH1, HTR2A, LIPC, LPAR4, MMP7, MMP9, PDE4D, RORC, TYMS
Column: main.nxml-Table_3-Target_name_2

Genes (6): F2R, FGF1, GLI1, HIF1A, KIT, PDGFRB
Column: mmc1.docx-0-Gene_symbol

Paper: PMC11145480
